Source: Rummagene, which extracts columns of genes from supplementary tables. Genes are given as human symbols even where the study used another organism, and not in the table's order.

Genes (8): GYPA, GYPC, CD47, ACKR1, AQP1, KEL, SLC2A1, CD44
Column: v1.xml-Table_I-Protein

Paper: PMC4715498
